Paper: PMC6785896
Gene lists read by software from the paper's tables and supplementary files (Rummagene). Names were converted to human gene symbols, whatever the organism studied; row order is not kept.

Column: 13046_2019_1404_MOESM9_ESM.docx-0-Gene
Caption: Additional file 9: Table S1. qRT-PCR primer sequences used in the study
Genes (12): AURKB, BAG3, BAX, CDKN1A, FAS, GADD45A, GAPDH, MDM2, PADI2, PADI3, PADI4, TNFRSF10B
